Paper: PMC8203497
Source: Rummagene, which extracts columns of genes from supplementary tables. Genes are given as human symbols even where the study used another organism, and not in the table's order.

Column: 41417_2020_239_MOESM6_ESM.docx-1-Antibodies; 41417_2020_239_MOESM6_ESM.docx-1-Source
Caption: using the 2−ΔΔCq method [25]. The sequences of primers were summarized in Supplementary Table **S1**  Supplemental table
Genes (7): CASP3 GAPDH CDKN1A NR0B2 MMP2 NR1H4 MYC
